Paper: PMC10248730
Source: Rummagene, which extracts columns of genes from supplementary tables. Genes are given as human symbols even where the study used another organism, and not in the table's order.

Column: jpps-26-11225.pdf-3-Gene; jpps-26-11225.nxml--Gene
Caption: Finally, 126 intersecting target genes were considered as the predicted targets for subsequent studies (**Table 2**)  The intersection targets of RPD and diseases related to UC and IBSPLAUPON1PPARAPPARDPPARGPRKCAPRKCBPRKCDPRSS1PTGS1PTGS2RAF1RASSF1RB1RELARUNX2SELESERPINE1SLC6A4SLPISOD1SPP1STAT1THBDTNFAIP6TOP1TOP2ATP53VCAM1VEGFA
Genes (32): ADH1C, CHUK, BIRC5, ALOX5, ADRA2A, AR, CHEK1, CASP8, CA2, AKT1, ABCG2, COL1A1, ACHE, CHEK2, AHR, CASP9, CDK2, CDK1, CCND1, CCL2, CLDN4, CDKN1A, AKR1C3, CAV1, CAT, BCL2L1, ADRA1B, BAX, CASP3, CD40LG, BCL2, CCNB1

Column: jpps-26-11225.pdf-3-Gene_1; jpps-26-11225.nxml--Gene_1
Genes (32): HMOX1, ESR2, CXCL10, CTSD, GJA1, EGFR, CXCL2, GSK3B, ERBB3, ESR1, GSTM1, ICAM1, CYP1A1, COL3A1, DUOX2, DPEP1, FOS, CYP1B1, HSPA5, CXCL8, EGF, CYP3A4, HSPB1, HIF1A, DPP4, FASN, CXCL11, CYP1A2, F3, E2F1, GSTP1, ERBB2

Column: jpps-26-11225.pdf-3-Gene_2; jpps-26-11225.nxml--Gene_2
Genes (32): MMP1, IGF2, MMP3, KDR, IGFBP3, NR3C2, ODC1, IL6R, IL1B, PGR, NFKBIA, IRF1, IL1A, NR1I2, NOS3, JUN, PARP1, IFNG, MAPK1, NQO1, NCF1, IKBKB, NFE2L2, IL2RA, IL10RA, MPO, MMP9, PCNA, MMP2, NOS2, MYC, MAPK8

Column: jpps-26-11225.pdf-3-Gene_3; jpps-26-11225.nxml--Gene_3
Genes (30): SERPINE1, STAT1, PTGS1, PLAU, TOP2A, TNFAIP6, SLPI, RB1, PTGS2, TP53, SPP1, RUNX2, PRKCD, SLC6A4, SOD1, RELA, PPARG, RAF1, RASSF1, THBD, TOP1, PON1, PRKCA, PPARA, PRSS1, SELE, VEGFA, PRKCB, PPARD, VCAM1

Column: DataSheet1.docx-0-Symbol
Caption: Click here for additional data file
Genes (9): NOS2, GABRA1, ESR1, CHRM3, NR3C2, PTGS2, PTGS1, CHRM2, PGR

Column: DataSheet1.docx-2-Name
Caption: Click here for additional data file
Genes (13): TP53, ESR1, MAPK1, RELA, NFKBIA, FOS, RB1, JUN, AKT1, CCND1, HIF1A, CDKN1A, MYC
